Paper: PMC2700271
Gene lists read by software from the paper's tables and supplementary files (Rummagene). Names were converted to human gene symbols, whatever the organism studied; row order is not kept.

Column: ppat.1000506.s007.xls-Suppl_Tabelle1-EBNA-3A_cellular_target_genes
Caption: be down-regulated in wt LCLs, while 167 genes were found to be up-regulated (see **Table S1**)  Compilation of EBNA-3A regulated cellular genes combined with a list of selected EBNA-2 target genes, which are either co- or counter-regulated. Expression levels of 380 out of 22,277 probe sets were found to be at least 2-fold different (p≤0.05) between wt and EBNA-3A-negative LCLs, corresponding to 296 genes and 3 not yet annotated loci. Of these 296 genes, 129 genes were found to be down-regulated in wt LCLs, while 167 genes were found to be up-regulated. For each gene the table contains fold-changes and p-values for the probe set, which showed the strongest regulation (designated in bold). For genes that were identified more than once, the additional probe sets are also listed. To assess the overlap with EBNA-2 cellular target genes, probe sets were mapped to gene symbols (including aliases) and compared to EBNA-2 targets identified by us and others. EBNA-3A target genes that were already described as a target of EBNA-2 by Zhao and colleagues or by Spender and colleagues are indicated. For overlapping EBNA-2 target genes identified by us, fold-changes and p-values are displayed, originating from our former expression profiles. The analysis highlighted an overlap of 75 genes, corresponding to 25.3% of EBNA-3A target genes also to be regulated by EBNA-2.(3.28 MB XLS)  Click here for additional data file
Genes (279): MNDA, IL17RB, PARP12, APLP2, CREB5, EIF2AK2, NID1, ATXN1, CRYZ, GAS2, GPR183, FLNB, PPFIA4, TRIO, BMP4, XAF1, HEY2, LIPG, NTRK2, SEMA6A, OAS1, SLC35G2, CRIM1, MCTP1, LGALS8, MCTP2, EVI2B, LYRM4, MAP4K4, TREM1, ME1, TNFSF10, PDLIM2, STEAP1, GPC4, CD244, SPATS2L, PBX3, KCNK1, FAM3C, MT2A, RCN2, DBNDD2, SLC7A11, CPEB1, NCALD, IFIH1, SDC1, FHOD3, RIN3, TXNDC5, JCHAIN, NMT2, PRKCA, TNFSF11, CHL1, NOTCH2, DTNB, MYO6, TRIB1, CHST12, SCARB2, MARK1, YES1, CDKN2A, IL18R1, UST, RB1, RAB13, ZNF318, TUT4, SOX4, IFI27, P3H2, PERP, KRAS, NMI, GNPTAB, PIAS2, ST3GAL5, RAPGEF5, FRAT1, ADAMDEC1, CAPG, S100A6, PILRA, CKAP4, IFI6, CYBB, EPB41L4B, MMP7, ELK3, SLC1A1, CITED2, KDM5B, OXTR, CMTM6, ADAM19, PDE4D, MYO1E, CCL5, CXCR4, CYRIA, OASL, STK17B, DDR1, PARD3, ZFAND6, DMD, FOXO3, EXTL2, RAI14, PIEZO2, MTUS1, CASK, SMAD3, BZW2, IL1R2, CCND2, ZNF83, LTB, ACTN1, DUSP5, TESC, ARHGAP25, HPCAL1, NEFH, FAM171A1, HECA, GPX7, SPTLC2, AIM2, PTGER4, MYO1F, PTGS1, CEBPB, NFIB, PDLIM3, PDCD1LG2, STAT4, S100A10, PLA1A, GIMAP5, ACSM3, TMT1A, C3orf52, HDAC9, IFIT5, GAS7, SLC1A4, SLC23A2, FOXO1, IFNA2, ANKMY2, MX2, CLINT1, SYNE2, SPRY1, RGCC, IFIT1, SNCAIP, RIGI, GPR15, MTARC2, LTA, SGMS1, FTH1, GLS, AKT3, NDFIP1, JADE3, ABCC4, GIMAP4, KLF12, CHST2, PDLIM4, OSBPL10, ALOX5, RPS6KA5, CCDC198, TMEM45A, TNFSF14, TBX21, TNFAIP2, CST3, SAMSN1, IFT57, SNX10, CDK5R1, STK39, UGT8, ITGAM, DUSP10, JAK1, ADTRP, PTPN3, TXNIP, S100A4, TNFRSF21, CDH1, PLSCR1, OAS3, STAT1, FXYD2, PTAFR, BIRC3, CTSS, CD24, PHLDA1, SELL, CPA4, FERMT2, NRCAM, SV2B, ENDOD1, TNF, RYBP, UGCG, ID1, ADAM28, ENPP2, CD52, COL5A1, MARCHF3, TNFAIP8, HERC6, ATP2B4, LST1, FHL1, UPP1, FAM13A, SCHIP1, CEBPD, IFI44, ST3GAL6, PLAC8, MED13L, EGLN3, HERC5, PIR, GIMAP6, PTPN13, ETV5, SLC12A6, CRY1, KCNN3, CXCL9, LPAR6, RGS2, KIAA1217, OAT, BANK1, FARS2, STAG3, PRKACB, CXCL10, ATP7A, PEG10, BIN1, RCBTB2, CSRP2, AIF1, GSTM3, LMO3, CKLF, MAPKAP1, FAR2, CYP7B1, B4GALT6, EHD1, IPCEF1, ID2, HOXB2, OSR2, NAAA, NOL3, CHST7, E2F5, CTNND1

Column: ppat.1000506.s007.xls-Suppl_Tabelle1-Unnamed_6
Genes (252): IL18R1, SPRY1, SNX10, GLS, GIMAP4, TNFAIP2, PTAFR, NCALD, S100A4, CYBB, SCARB2, CITED2, KCNN3, CMTM6, CREB5, CTNND1, FERMT2, UST, CSRP2, TRIO, GPR15, NID1, IL17RB, COL5A1, KLF12, SDC1, RYBP, B4GALT6, FHL1, RAB13, CHL1, PARD3, AKT3, IFIH1, SLC12A6, FOXO1, MYO1E, BLOC1S5, DMD, DDX60, NUAK2, NAAA, KCNK1, LPAR6, IFI27, GPR183, SEL1L3, SLC1A1, KDM5B, MARCHF3, RCBTB2, RAI14, CDK5R1, TREM1, TBC1D30, ST3GAL5, SPTLC2, CCDC198, ALOX5, FAM3C, ENDOD1, CXCR4, AP3B2, EGLN3, PDLIM3, STEAP1, KRAS, HERC5, OSBPL10, MX2, PTGS1, PARP12, SV2B, CXCL9, RGS2, CDKN2A, SLC35G2, UGT8, CYP7B1, GAS2, RIGI, CTSS, ANKMY2, FTH1, DUSP5, STAT4, TNFSF13, OAS1, CHST12, SPATS2L, E2F5, CHST2, SNCAIP, DUSP10, BANK1, MT2A, ABCC4, CAPG, ARHGAP25, CHST7, SLC1A4, NOL3, SOX4, OAT, PTGER4, CDH1, RGCC, ZFAND6, NDFIP1, HOXB2, GAS7, SLC7A11, PLA1A, CPA4, EPB41L4B, CASK, LST1, SLC23A2, ADAMDEC1, MTARC2, NMI, FXYD2, ACSM3, OASL, SELL, NTRK2, PIAS2, TBX21, PDLIM2, LGALS8, PRKCA, CEBPB, CCND2, ATXN1, CRY1, SYS1, PTPN3, GSTM3, GIMAP5, APLP2, STK17B, FAR2, JAK1, MCTP2, MYO6, NFIB, HERC6, S100A10, AIM2, PLAC8, ATP2B4, NOTCH2, ADAM19, OSR2, FAM13A, SAMSN1, PDLIM4, PRKACB, HECA, TRIB1, P3H2, MED13L, IL1R2, PLSCR1, TNFSF10, EVI2B, FLNB, OXTR, OAS3, PDCD1LG2, GPX7, SYNE2, ID1, ATP7A, TUT4, ADAM28, MYO1F, HEY2, MAPKAP1, ST3GAL6, CST3, CD52, BMP4, UPP1, MTUS1, ARHGAP44, PERP, S100A6, EHD1, CD244, MNDA, TMT1A, EXTL2, STAG3, SMAD3, MARK1, PPFIA4, GPC4, EIF2AK2, STK39, CYRIA, TNFRSF21, C3orf52, FHOD3, XAF1, ADTRP, PTPN13, NRCAM, RPS6KA5, FARS2, CKAP4, NEFH, ID2, CXCL10, PIR, FRAT1, RB1, BIRC3, GIMAP6, ZNF318, IFNA2, UGCG, IFIT1, TMEM45A, RIN3, PILRA, JADE3, IFI6, FAM171A1, HPCAL1, MAP4K4, BIN1, GNPTAB, YES1, PIEZO2, RCN2, FOXO3, PBX3, BZW2, ZNF83, ENPP2, SGMS1, IFIT5, IFT57, LIPG, CRIM1, TNFSF14, CRYZ, LMO3, MMP7, ME1, IPCEF1
